Paper: PMC10164416
Gene lists read by software from the paper's tables and supplementary files (Rummagene). Names were converted to human gene symbols, whatever the organism studied; row order is not kept.

Column: NIHMS1887291-supplement-Table_S3.xlsx-CRISPR_Screen_results_filtered-GeneSymbol; NIHMS1887291-supplement-Table_S3.xlsx-CRISPR_Screen_results_filtered-GeneSymbol_1
Caption: the apoptotic response elicited by Nutlin inCHP212, including the bulkof non-targeting sgRNAs (Figure 2C, **Table S3**)
Genes (52): AKAP8L, ALDH4A1, APOBEC3B, ARC, ARHGAP8, BBC3, C12orf43, CIC, CREBL2, CT45A1, CYP20A1, DCLK2, DOHH, DUSP4, EPHA3, FAM193A, FER1L6, FMNL3, GLTPD2, GPATCH8, GSDME, HIF1AN, HIP1, HIP1R, HSF2BP, IFRD1, KIF1C, MLH1, NEBL, NFIX, OR10A5, ORMDL2, PCED1B, PDE5A, PPIB, PRR20A, RALGAPA1, RWDD2A, SLC3A2, SLC4A11, SLITRK6, SPRY1, TAPBPL, TFE3, TIMMDC1, TMEM89, TP53, UBE4B, XYLT1, ZCWPW1, ZNF106, ZNF138
